Paper: PMC8253978
Gene lists read by software from the paper's tables and supplementary files (Rummagene). Names were converted to human gene symbols, whatever the organism studied; row order is not kept.

Column: main.nxml--Subtype_3
Caption: essential genes for each subtype between TCGA and Japanese cohorts, kept for further analysis (**Table 2**)  Candidate essential gene list for each subtypeSOAT1CRLS1ACACBCYP51A1IDI1FDFT1PGS1CRATTECRCDIPTSQLESC5DMVKHMGCRDHCR24HSD17B7CMPK2GUK1EBPNSDHLHSD17B12LSSPMVKMVDDTYMKDHCR7SLC22A5GPD2PISDACAA1ABCD1EHHADHACAT2CATDEGS1PCYT2ACADSBSGPL1PTDSS1PCYT1A
Genes (14): BPNT1, DDAH1, EHHADH, EPHA4, FRYL, GAREM1, ILK, ITGA6, KIAA1671, LRP2, MAP7, RANBP2, TLN2, TOPORS

Column: main.nxml--Unnamed_3
Genes (19): ATXN2L, BOLA3, BUD31, COXFA4, GGCT, IFT22, MECR, MGME1, MIX23, MMAB, MRPS24, NEURL2, NOPCHAP1, OSBPL3, PRELID3A, TIMM13, TPST2, TSR3, UQCC6

Column: main.nxml--Unnamed_4
Genes (16): BCL2L12, FBXW9, HSCB, IFT20, NLE1, NOB1, PYM1, RCC1, RPL39L, S100A3, SAT2, SEMA4B, STEAP3, TARBP2, USE1, ZNF581

Column: main.nxml--Unnamed_5
Genes (14): ACOX1, ANKIB1, C1orf210, CDADC1, CLCN5, CRY2, GAREM1, HIBCH, MARK2, OPA3, PCCA, RAPGEF2, SLC17A1, SLC22A11

Column: main.nxml--Gene_symbol
Genes (40): ABCD1, ACAA1, ACACB, ACADSB, ACAT2, CAT, CDIPT, CMPK2, CRAT, CRLS1, CYP51A1, DEGS1, DHCR24, DHCR7, DTYMK, EBP, EHHADH, FDFT1, GPD2, GUK1, HMGCR, HSD17B12, HSD17B7, IDI1, LSS, MVD, MVK, NSDHL, PCYT1A, PCYT2, PGS1, PISD, PMVK, PTDSS1, SC5D, SGPL1, SLC22A5, SOAT1, SQLE, TECR
